Paper: PMC3145607
Source: Rummagene, which extracts columns of genes from supplementary tables. Genes are given as human symbols even where the study used another organism, and not in the table's order.

Column: 1471-2164-12-333.nxml--Unnamed_0
Caption: Genes validated by RT-PCR are shown in Table **2**  A summary of gene expression changes induced by BaP in MCF7 cells using microarray and RT-PCR analysisGene SymbolCYP1A1CYP1B1GDF15TIPARPJUNp21RASAL1RGC32ALDH1A3DLX2CEBPANRF2ATF3DNAJB4BaxSPRY4GSTT2CABLES2PTGER4BBC3EGR1CTNNB1PLK3AFF4ZBRK1DKK1KAT2BRASGRP1JMJD2CHDAC4FERMT1ScaperNPM1YWHAQAHRp53RFC5Hint1NQO1
Genes (34): CYP1A1 JUN ALDH1A3 GSTT2 CABLES2 TCEAL1 CEBPA SPRY4 AHR RGCC PTGER4 FERMT1 KAT2B NPM1 NQO1 DLX2 RFC5 EGR1 DKK1 HDAC4 DNAJB4 CYP1B1 TIPARP AFF4 KDM4C RASAL1 RASGRP1 ZNF350 CTNNB1 ATF3 PLK3 GDF15 YWHAQ BBC3
